Paper: PMC10176713
Source: Rummagene, which extracts columns of genes from supplementary tables. Genes are given as human symbols even where the study used another organism, and not in the table's order.

Column: 13059_2023_2932_MOESM1_ESM.xlsx-Table_S16-Unnamed_1; 13059_2023_2932_MOESM1_ESM.xlsx-Table_S17-Unnamed_1
Caption: 306 worldwide wheat accessions, originating from more than 70 countries (Additional file 2: Table S**1**)  Additional file 1: Figure S1. Phylogenetic relationships and population structures. Figure S2. Geographical distribution and breeding selection of the haplotype blocks associated with the length of the second internode on chromosome 1A. Figure S3. Geographical distribution and breeding selection of the haplotype blocks associated with the length of the third internode on chromosome 3D. Figure S4. Geographical distribution and breeding selection of the haplotype blocks associated with the length of the fourth internode on chromosome 2A. Figure S5. The evolutionary relationship of the haplotypes for the loci for the length of second internode, third internode, four internode
Genes (6): C2, C3, C4A, C5, C6, C7

Column: 13059_2023_2932_MOESM1_ESM.xlsx-Table_S18-Unnamed_1
Genes (5): C2, C3, C5, C6, C7
